Gene lists read by software from the paper's tables and supplementary files (Rummagene). Names were converted to human gene symbols, whatever the organism studied; row order is not kept.

Genes (19): CCL2 CCL5 CXCL10 CXCL9 EGF HGF IFNG IL10 IL13 IL15 IL17A IL18 IL2 IL4 IL5 IL6 IL7 TNF VEGFA
Column: v1.xml-Table_2-Unnamed_0

Paper: PMC6030491
